Paper: PMC12076553
Source: Rummagene, which extracts columns of genes from supplementary tables. Genes are given as human symbols even where the study used another organism, and not in the table's order.

Column: Supplementary_Data.pdf-1-Gene
Genes (9): MGMT, EGFR, PARP1, PTEN, TTN, APEX1, TP53, RB1, STAT3
